Paper: PMC11162385
Source: Rummagene, which extracts columns of genes from supplementary tables. Genes are given as human symbols even where the study used another organism, and not in the table's order.

Column: 418_2024_Article_2273.nxml-Table_3-Gene
Genes (13): ACTB AQP1 AQP3 ATP1A1 ESR1 GAPDH MKI67 MUC16 OVGP1 PGR SCNN1A SDHA TSC22D2
